Gene lists read by software from the paper's tables and supplementary files (Rummagene). Names were converted to human gene symbols, whatever the organism studied; row order is not kept.

Genes (10): ALKBH5 FTO HNRNPC METTL1 METTL14 METTL3 WTAP YTHDF1 YTHDF2 YTHDF3
Column: mco-14-06-02290.nxml--A_Writer_m
Caption: and mRNA decay to affect the proliferation, migration, and invasion of lung cancer cells (**Table I**)  Potential mechanisms and target genes of m6A regulators in lung cancerProteinsMETTL3METTL14METTL16WTAPB, Eraser m6A componentsFTOALKBH5C, Reader m6A componentsYTHDF1YTHDF2YTHDF3HNRNP A2/B1HNRNPC

Paper: PMC8108057
